Paper: PMC6427840
Source: Rummagene, which extracts columns of genes from supplementary tables. Genes are given as human symbols even where the study used another organism, and not in the table's order.

Column: 12943_2019_Article_1003.nxml--Proteins
Caption: factors and pathological and biological molecular changes are responsible for different subtypes of HNCs [1**4**]  The potential function and the mechanism of the dysregulated circRNAs in HNCsPVT1ZNF714HIPK3CUL3ZNF720PKM2SLC30A7DOCK1BPIFB1HIBADHFN1MMP1RHCGPAPD4MORC3GPATCH1ARHGAP32
Genes (7): ADAR, DHX9, FUS, HNRNPL, MBL2, QKI, RBM20
